Paper: PMC5743209
Gene lists read by software from the paper's tables and supplementary files (Rummagene). Names were converted to human gene symbols, whatever the organism studied; row order is not kept.

Column: 281_2017_Article_648.nxml--Property
Caption: long-term in peripheral tissues, including brain, skin, vaginal mucosa, and lung, following infection [6, 9–1**2**]  Phenotype of naïve, effector, and memory T cell subsetsCD44CD62LCCR7CD45 Isoform (humans)CD69CD103Migratory Properties
Genes (5): CCR7, CD44, CD69, ITGAE, SELL
